Paper: PMC9351859
Gene lists read by software from the paper's tables and supplementary files (Rummagene). Names were converted to human gene symbols, whatever the organism studied; row order is not kept.

Column: medi-101-e30033.nxml--Gene
Caption: identified by the comprehensive method in TCMSP. The result shows that a total of 7**2**  The top 23 targets corresponding to the effective components of Qiju Dihuang pillACHEADRA1AADRA1BADRA1DADRA2AADRA2BADRA2CADRB1ADRB2ARBACE1CA2CALM1CCNA2CDK2CHEK1CHRM1CHRM2CHRM3CHRM4CHRM5CHRNA2CHRNA7
Genes (23): ACHE, ADRA1A, ADRA1B, ADRA1D, ADRA2A, ADRA2B, ADRA2C, ADRB1, ADRB2, AR, BACE1, CA2, CALM1, CCNA2, CDK2, CHEK1, CHRM1, CHRM2, CHRM3, CHRM4, CHRM5, CHRNA2, CHRNA7
